Source: Rummagene, which extracts columns of genes from supplementary tables. Genes are given as human symbols even where the study used another organism, and not in the table's order.

Genes (14): TXN SOD2 GPX5 SOD3 GPX7 TXN2 GPX4 GPX2 GPX3 GPX6 GPX1 SELENOP SOD1 CAT
Column: main.nxml--Gene
Caption: method followed by ethanol precipitation. Fourteen genes encoding antioxidant enzymes were selected for genotyping (**Table 3**)  SNPs used to genotypeSOD1SOD2SOD3CATTXNTXN2SEPP1GPX1GPX2GPX3GPX4GPX5GPX6GPX7

Paper: PMC4291148
